Source: Rummagene, which extracts columns of genes from supplementary tables. Genes are given as human symbols even where the study used another organism, and not in the table's order.

Genes (6): SYT14 SYT7 SYT13 SYT12 SYT1 SYT8
Column: fmed-09-968081.nxml--Isoform
Caption: SYT family members’ roles in cancers and highlights the advances that have been achieved (**Table 1**)  Potential functions of SYTs in cancersSYT1SYT7SYT8SYT12SYT13SYT14

Paper: PMC9393329
